Gene lists read by software from the paper's tables and supplementary files (Rummagene). Names were converted to human gene symbols, whatever the organism studied; row order is not kept.

Genes (292): ABHD14B, ACVR1B, ADAMTSL3, AFAP1, AHNAK, AHNAK2, AMPD3, ANGPT4, ANGPTL2, ANKRD31, ANTXR1, AOC1, AOX1, APOD, AQP1, ARHGEF5, ARL10, ARL5A, ATP7A, AVIL, BCORL1, BHLHE40, BMP7, BMPR2, BRINP1, C1QC, C2, CASTOR2, CCDC3, CCL24, CCL26, CCN4, CCN5, CD14, CD37, CD86, CDH4, CEP170B, CFB, CFI, CGN, CGNL1, CHP2, CHST3, CIITA, CLMN, CMKLR1, CMTM4, CNTN2, COL26A1, COL8A1, CORO2A, CPNE5, CR2, CRYM, CSF1R, CSF2RB, CTXND1, CXCL9, DDR2, DLX3, DMKN, DMRT2, DMTN, DPP4, DPY19L3, ELN, EML4, EPHA4, EPPK1, EVC, EVPL, EXOC3L4, EZR, F13A1, FAM117A, FAM180A, FAM227A, FBLN1, FCER1A, FCGR2B, FCHO1, FGF2, FIBIN, FJX1, FOLR2, FOXO4, FTO, FZD1, GADD45B, GALNT15, GAS7, GATA5, GATA6, GFRA1, GJB3, GJB4, GPR153, GPR68, GPX3, GRHL3, GRIK5, GSTA1, GTF3C4, GXYLT2, HAS1, HDC, HIP1, HMBOX1, HMCN1, HTR1D, IGFBP2, IGFBP4, IL17RE, IMPA2, IRF2BPL, ITGB4, ITIH4, ITPR3, JPH4, KANK2, KBTBD11, KBTBD6, KCNQ4, KCTD7, KDM5A, KIF6, KRT18, LAMP5, LEPR, LPAR5, LRP1, LRP4, LRRN4, LRRTM2, LURAP1, MAF, MANEA, MAP1A, MEGF6, MFHAS1, MIDN, MIMS2, MLLT6, MMP14, MMP24, MPZL2, MRC1, MTCL2, MTCL3, MUSTN1, MXRA8, MYO1F, MYRF, NAB2, NBEAL1, NEO1, NEXN, NHLRC2, NIPAL4, NKD1, NOTCH2, NR4A3, NSG1, NUP210, P2RX7, PAG1, PAMR1, PARD3B, PCMTD1, PDE4DIP, PDPN, PGGHG, PHACTR3, PHF23, PHF24, PIK3R5, PKHD1L1, PKP1, PLA2G5, PLEKHA7, PLIN4, PLTP, PLXDC2, PLXNA4, PNPLA7, PPFIA4, PPL, PRKAG3, PTGIR, PTK2B, PTPN14, PTPN3, PTPRJ, RAB11FIP4, RAB11FIP5, RAB15, RAB44, RAB6B, RASSF10, RBPJ, RFX2, RIMS3, RIN2, RNASEL, RNF182, ROBO3, RSPO1, RSPO3, SCARA3, SCN4B, SCRN1, SCUBE2, SCUBE3, SEC14L2, SELP, SERPINE1, SERPINF2, SETBP1, SH3PXD2B, SHF, SIRPB2, SLC13A5, SLC25A23, SLC27A2, SLC30A3, SLC40A1, SLC43A1, SLC45A3, SLC4A11, SLC6A16, SLC6A4, SLCO2B1, SMAD3, SNX27, SOD3, SPN, SPON1, SRF, ST8SIA2, STC1, STEAP4, STON2, SUCNR1, SULF1, SUSD1, SYNE3, SYT8, TANC2, TEAD3, TGFA, TH, THBS2, THRB, TIGIT, TLCD2, TMEM139, TMEM170B, TMEM178A, TMEM184A, TNFSF15, TNNT1, TNS1, TNS4, TNXB, TPSB2, TRABD2B, TRAF1, TRH, TRIM31, TRIM36, TTC23L, TTC9, TULP3, UBQLN4, USF3, VAT1, VAV1, VGLL3, VIPR2, WNT2B, WNT4, WNT5B, WNT9A, WT1, WWC1, YPEL4, ZBTB20, ZBTB4, ZC3H12A, ZC3HAV1L, ZNF106
Column: 42003_2023_4523_MOESM3_ESM.xlsx-D3-Unnamed_3
Caption: Across all 250 adipose tissue samples, a total of **1**  Supplementary Data 1-45

Genes (51): AACS, ACER1, ACTA2, ACTC1, ADAMTS16, ATL2, BDH1, BRI3BP, C1QTNF6, CAPN6, CCDC85A, CDHR5, CHI3L1, COL1A1, COL3A1, COL6A5, COL6A6, CYP17A1, DHCR24, ELOVL6, GLRB, GPT2, HMGCS1, HSD17B12, INSIG1, LINGO4, LSS, LTF, MOXD1, MTHFD2, NRK, OIP5, PCK1, PIMREG, PM20D1, POSTN, PTX3, RARRES1, RGS5, RNF182, SACK1D, SHCBP1, SLC39A8, SORL1, SPARC, STK33, TENM4, TMCC3, TP53INP2, UCP1, WFDC1
Column: 42003_2023_4523_MOESM3_ESM.xlsx-D3-Unnamed_6
Caption: Across all 250 adipose tissue samples, a total of **1**  Supplementary Data 1-45

Genes (40): AIFM3, ASB2, BDNF, CCDC197, CCDC74B, CCL19, CCL21, CFAP100, CHEK2, CTF1, DMKN, DUSP26, EXOC3L4, FAM81A, FNDC5, FTL, GALNT15, GNGT1, GPNMB, GPX3, HSF4, IZUMO4, KCNJ4, LTC4S, MDFI, NXPH4, P2RX6, POU2F2, PTPN3, RPRM, S100A1, S100A4, SH2B2, SLC25A23, SNCG, TRIM14, USP40, VAT1, WFDC2, WNT11
Column: 42003_2023_4523_MOESM3_ESM.xlsx-D3-Unnamed_9
Caption: Across all 250 adipose tissue samples, a total of **1**  Supplementary Data 1-45

Genes (43): AACS, ABCA3, ADAMTS16, ADAMTS9, ADGRF5, AGTR1, APOLD1, ASXL3, ATL2, BDH1, BRI3BP, CALB1, CAPN6, CCDC85A, CHORDC1, CLIC5, CSMD3, DDX5, ELOVL6, ENPEP, ERI2, GABRA1, GTF2H3, HSD17B12, HSPA8, INSIG1, ITGA1, KCP, KLHL11, LONRF3, LSS, MBNL3, MBTPS2, NDUFS1, NREP, PM20D1, PNPT1, REXO5, SLC1A3, TENM4, THSD7A, TNFRSF9, TRIB3
Column: 42003_2023_4523_MOESM3_ESM.xlsx-D3-Unnamed_12
Caption: Across all 250 adipose tissue samples, a total of **1**  Supplementary Data 1-45

Genes (59): ABHD14B, ADSS1, BARX1, BEND5, CA5A, CCL21, CCL26, CCN3, CCN5, CFAP100, CREB3, CTSF, CTSV, EEF1B2, EPHB6, FAM221A, GON7, GPR176, GSTA1, HDAC11, HOXC9, HSF4, IL17RE, IMPA2, INCA1, KCTD15, KCTD2, KIFC3, LMO1, LZTR1, MAP1A, MFAP4, MIMS2, MTURN, MUSTN1, NEXN, NSMCE1, OGN, P2RX6, PLPPR3, PPP1R36, RNF32, RSPO1, S100A13, SCN3B, SCUBE2, SLC16A13, SLC25A23, SOD3, STK31, STX12, TEF, TENM2, THEM5, TSNARE1, USP40, VIM, WIF1, ZC2HC1C
Column: 42003_2023_4523_MOESM3_ESM.xlsx-D3-Unnamed_15
Caption: Across all 250 adipose tissue samples, a total of **1**  Supplementary Data 1-45

Genes (910): AACS, ABCB8, ABHD1, ABHD11, ABHD12, ABHD17A, ABHD8, ACACA, ACAD9, ACADS, ACADVL, ACER1, ACLY, ACO1, ACO2, ACOT7, ACOT9, ACP6, ACSF3, ACSL1, ACSL6, ACSM3, ACSS1, ACSS2, ADA, ADAM15, ADAMTS16, ADAMTS7, ADGRF3, AGMAT, AGPAT2, AGT, AIFM1, AIG1, AIMP2, AK6, ALAD, ALDH4A1, ALDOA, ALG12, ALG14, ALG3, ALG5, ALKBH7, AMDHD2, ANAPC11, ANAPC15, ANGPT2, ANGPTL8, ANKRD24, ANKRD39, ANKRD9, AP2S1, AP5S1, APMAP, APOB, APOO, APRT, ARL14EPL, ARMC6, ARMC7, ARPC5L, ARRDC1, ASB10, ASCC2, ASIC3, ASIP, ASMTL, ASNS, ATL2, ATOX1, ATP13A2, ATP5F1A, ATP5F1B, ATP5F1C, ATP5F1D, ATP5F1E, ATP5IF1, ATP5MC1, ATP5MC3, ATP5ME, ATP5MF, ATP5MG, ATP5MK, ATP5PB, ATP5PD, ATP5PF, ATP5PO, ATP6V1C2, ATP6V1F, ATPAF2, ATRIP, AUH, AUP1, AURKAIP1, B3GAT3, BAK1, BCAP31, BCAS1, BCAT2, BCKDHA, BCKDHB, BDH1, BDH2, BLVRB, BOK, BOLA2B, BOLA3, BRI3BP, BSG, BUD23, C1QBP, C1QTNF6, CA11, CA2, CARS2, CASTOR1, CBARP, CCDC152, CCDC167, CCDC69, CCDC85B, CCNA2, CCNB1, CCNB2, CD320, CDC20, CDC34, CDC42EP5, CDCA2, CDHR5, CDK2AP1, CDPF1, CEBPD, CEBPZOS, CENPN, CENPS, CENPU, CFAP161, CHCHD1, CHCHD10, CHCHD4, CHCHD5, CHCHD7, CHGA, CHID1, CHKB, CHMP2A, CIB1, CIB4, CIBAR2, CIDEA, CINP, CISD1, CISD3, CITED1, CLDN15, CLPP, CLSTN3, CMC1, CMC2, CMC4, CNPY2, COA8, COASY, COL18A1, COL3A1, COMMD10, COMTD1, COPE, COPG1, COPS6, COQ3, COQ4, COQ5, COQ6, COQ7, COQ9, COX5A, COXFA4, CPN2, CPT2, CPVL, CRAT, CRELD2, CRHR2, CRMP1, CRYAB, CS, CSKMT, CUTA, CXXC5, CYP17A1, CYP2D6, CZIB, DAD1, DAPK2, DBI, DBT, DCTPP1, DDA1, DECR1, DERL2, DGAT1, DGAT2, DGCR6L, DHODH, DKKL1, DLAT, DLD, DLK1, DMAC1, DMAP1, DNA2, DNAH2, DNAJB11, DNAJC10, DNASE1L2, DNLZ, DPH7, DPP3, DRC4, DTNBP1, DTYMK, DUSP15, DUSP23, DYDC2, DYNLL1, EBP, ECH1, ECHS1, ECI1, ECI2, ECSIT, EDF1, EEF1D, EEF1E1, EEF2KMT, EEFSEC, EFCAB11, EFS, EID3, EIF1AX, EIPR1, ELF5, ELOB, ELOC, ELOF1, ELOVL3, ELOVL6, EMC2, EMC9, EMG1, ENDOG, ENGASE, ENPEP, ENTPD6, EPHX2, ERAS, ERCC1, ERGIC2, ERI2, ETFA, ETFB, ETFDH, EVA1B, EXOC3L1, EXOSC4, EXOSC5, EXOSC6, EZH2, FAAH, FABP5, FADS1, FADS2, FAHD1, FAM162A, FAM178B, FAM20C, FAM78B, FARS2, FARSB, FASN, FASTK, FASTKD4, FBXO17, FBXO24, FDFT1, FDPS, FFAR4, FH, FHOD1, FKBP3, FKBP4, FLYWCH2, FOXRED1, G6PD, GABRB3, GABRD, GADD45G, GADD45GIP1, GALE, GALNT14, GALR3, GAMT, GAPDH, GATB, GCAT, GCDH, GCHFR, GDE1, GDF9, GFM1, GFUS, GGH, GIPC3, GLRX2, GLRX5, GLUL, GLYAT, GNB1L, GNG11, GOLGA7B, GOT2, GPAM, GPAT3, GPC1, GPD1, GPI, GPIHBP1, GPR146, GPT2, GPX4, GPX8, GRHPR, GRPEL1, GSS, GSTZ1, GTF2H4, GTPBP6, GUCA2A, GUK1, HACD2, HACL1, HADHA, HAGH, HAL, HBB, HDAC10, HDHD3, HDHD5, HEXD, HHIPL1, HIKESHI, HINT2, HM13, HMGCS1, HPN, HRAS, HRH3, HSD11B2, HSD17B10, HSD17B12, HSPA1A, HSPA6, HSPA9, HSPB1, HSPD1, HYPK, IBA57, IDH3B, IDH3G, IFI6, IFRD2, IGF1, IL17B, IL4I1, IMMT, IMP4, INO80C, INSIG1, INTS1, IRF7, ISG15, ISOC2, ITPA, IVD, JOSD2, JPT1, KANK3, KCNAB1, KCNJ8, KCNK16, KCNK7, KCP, KGD4, KIAA2012, KLHDC8B, KLHL11, KLHL31, KNG1, KPTN, KRT19, KRT32, KRTCAP3, L2HGDH, LACTB, LACTB2, LAMB3, LAMTOR2, LARGE2, LCN2, LCN6, LETM1, LIG1, LIPT1, LLPH, LMAN2, LMNTD2, LNP1, LONP1, LPCAT3, LPL, LRRC24, LRRN3, LTF, LY6D, LYPD6B, MACROD1, MAD2L2, MALSU1, MANF, MATCAP1, MATN4, MCCC1, MCEE, MCRIP2, MDH1, MDH2, MED29, MEST, METAP1D, METTL13, METTL22, MGST2, MGST3, MICOS10, MICOS13, MIEN1, MIF, MIPEP, MIX23, MKKS, MLEC, MLXIPL, MMAA, MMAB, MMACHC, MME, MMP15, MMP23B, MMUT, MNMIP1, MOSMO, MOSPD1, MPC1, MPC2, MPDU1, MPST, MPV17, MPV17L, MPV17L2, MRO, MRPL1, MRPL11, MRPL12, MRPL13, MRPL14, MRPL16, MRPL17, MRPL2, MRPL20, MRPL21, MRPL23, MRPL24, MRPL27, MRPL28, MRPL30, MRPL32, MRPL34, MRPL35, MRPL36, MRPL37, MRPL38, MRPL39, MRPL40, MRPL41, MRPL42, MRPL43, MRPL44, MRPL46, MRPL50, MRPL54, MRPL55, MRPL57, MRPL58, MRPS11, MRPS12, MRPS14, MRPS15, MRPS18B, MRPS2, MRPS22, MRPS24, MRPS25, MRPS28, MRPS5, MRPS7, MRPS9, MRTO4, MSMO1, MSRB1, MST1, MTCH2, MTERF2, MTFP1, MTG1, MTHFD2, MTHFR, MTX1, MUC20, MVD, MVK, MX2, MYDGF, MYL4, MZT2B, NAA10, NAA38, NANS, NAXE, NCLN, NDUFA1, NDUFA10, NDUFA11, NDUFA12, NDUFA13, NDUFA2, NDUFA3, NDUFA5, NDUFA6, NDUFA7, NDUFA8, NDUFA9, NDUFAB1, NDUFAF1, NDUFAF2, NDUFAF3, NDUFAF4, NDUFAF5, NDUFAF7, NDUFAF8, NDUFB1, NDUFB10, NDUFB11, NDUFB2, NDUFB4, NDUFB5, NDUFB6, NDUFB7, NDUFB8, NDUFB9, NDUFC1, NDUFC2, NDUFS1, NDUFS2, NDUFS3, NDUFS4, NDUFS5, NDUFS6, NDUFS7, NDUFS8, NDUFV1, NDUFV2, NEFM, NFU1, NHP2, NINJ2, NIPSNAP1, NKD2, NLGN1, NME4, NNAT, NOL7, NOP10, NOP56, NOXO1, NPM3, NR1H3, NRGN, NRK, NSUN5, NT5C, NTMT1, NUDT14, NUDT16L1, NUDT22, NUDT7, NUDT8, NUTF2, NUTM1, OGDH, OGFOD3, OXLD1, P3H1, PADI1, PAM16, PAOX, PARK7, PC, PCBD1, PCBD2, PCCB, PCDH12, PCYT2, PDE6G, PDF, PDHB, PDIA4, PDZD9, PEBP1, PECR, PEPD, PET100, PEX11G, PEX16, PFDN1, PFKFB4, PGD, PGLS, PGP, PGS1, PHB1, PHGDH, PHYH, PIMREG, PIN4, PITRM1, PLA2G1B, PLAAT3, PLCD4, PLEKHH1, PLK1, PLLP, PM20D1, PMM1, PMPCA, PMPCB, PNPLA2, PNPO, POLR2E, POLR2F, POLR2G, POLR2L, POLR3C, POLR3H, POLR3K, POP5, PPA1, PPIA, PPID, PPIF, PQBP1, PRADC1, PRDX1, PRELID1, PRORP, PRRX2, PRXL2A, PSMA2, PSMA6, PSMB6, PSMB7, PSMC5, PSMD8, PSMG3, PTCRA, PTGES2, PTGR1, PTH1R, PTPRT, QPCTL, RAB20, RAB5IF, RAC3, RANBP1, RANGRF, RARRES1, RBMX2, RBP1, RBP4, RBP7, RDH5, REM1, RFC2, RGCC, RHOD, RHOU, RIDA, RMND1, RNF181, ROBO2, RPAIN, RPN2, RPP21, RPP40, RPS19BP1, RPS27L, RPS3, RSPH14, RTL8C, RTN4IP1, RTRAF, RXRG, S100A11, S100A8, S100A9, S100G, SACK1D, SAPCD2, SARDH, SAYSD1, SCAND1, SCARB1, SCNM1, SCP2, SDF2L1, SDHA, SDHAF2, SDHAF3, SDHB, SDHD, SEC11C, SELENOO, SEM1, SENP8, SERF2, SERPINB11, SF3B5, SFXN2, SFXN5, SGK2, SHISA3, SIGMAR1, SIL1, SKA1, SLC16A1, SLC16A11, SLC18A2, SLC22A23, SLC22A3, SLC22A4, SLC25A1, SLC25A13, SLC25A22, SLC25A33, SLC25A34, SLC26A8, SLC2A4, SLC35B1, SLC48A1, SLC67A1, SLC6A12, SLC7A10, SLIRP, SMARCB1, SMIM19, SMIM26, SNRNP25, SNRPD1, SPARC, SPG7, SPIDR, SPTBN2, SRP19, STAG3, STARD5, STX8, SUCLG1, SVIP, SYBU, TALDO1, TBL3, TCF19, TECR, TENM4, TENT5B, TEX48, TFB1M, TFF2, TGM5, THAP7, THEM4, THRSP, THYN1, TIMM10, TIMM13, TIMM17B, TIMM44, TIMM50, TIMM8A, TIMM8B, TIMM9, TKT, TLE6, TM4SF18, TM7SF2, TMA16, TMED1, TMED3, TMEM106C, TMEM11, TMEM120A, TMEM126A, TMEM126B, TMEM147, TMEM154, TMEM160, TMEM182, TMEM204, TMEM205, TMEM208, TMEM222, TMEM229B, TMEM238, TMEM35B, TMEM52, TMEM69, TMEM88, TMEM91, TMIGD3, TMX2, TNFRSF6B, TNFRSF9, TOMM34, TOMM40, TOMM5, TOR4A, TP53I13, TP53RK, TPI1, TPK1, TPMT, TRAP1, TRAPPC2, TRAPPC5, TRIB3, TRIL, TRMT10C, TRMT11, TRMU, TRNP1, TRPT1, TSACC, TSFM, TSKS, TSPO, TST, TSTD3P, TTC36, TTLL6, TUBA1C, TUBA8, TUBB, TUFM, TXN, TXN2, TXNL4A, TXNRD2, UBE2L3, UBOX5, UCP1, UFC1, UFD1, UFSP1, UQCRH, URM1, UROD, UROS, VAMP8, VDAC3, VEGFB, VSNL1, WDR25, WFDC3, WFS1, XDH, XPNPEP3, YDJC, YIF1B, YJEFN3, YWHAE, ZDHHC4, ZFAND2A, ZFPM1, ZMYND19, ZNF414, ZNF524, ZNHIT1, ZP3
Column: 42003_2023_4523_MOESM3_ESM.xlsx-D3-Unnamed_18
Caption: Across all 250 adipose tissue samples, a total of **1**  Supplementary Data 1-45

Genes (802): ABHD14B, ABL1, ABL2, ACAP2, ACTN4, ADA2, ADAMTS1, ADAMTSL3, ADAMTSL5, ADCY7, ADGRA2, ADGRD1, AGO4, AHCYL2, AHDC1, AHI1, AHNAK, AHNAK2, AIF1L, AKAP11, AKT3, ALOX15, ALPK3, AMIGO1, AMPD3, ANGPT4, ANGPTL2, ANKRD29, ANKRD31, ANKRD34A, AOC1, AOC2, AOX1, APBA1, APC, APOD, AR, ARHGAP20, ARHGAP30, ARHGAP32, ARHGEF38, ARHGEF40, ARID5B, ARL2BP, ARL5A, ARRB1, ARSB, ASPN, ATF3, ATN1, ATP13A3, ATP2B2, ATP2B4, ATP8B1, ATP8B2, AVIL, AXIN2, AXL, B3GNT9, B4GALT1, BACH1, BASP1, BBS2, BBX, BCL2, BCL6, BCORL1, BDKRB2, BEND6, BEND7, BLNK, BMP7, BMPR2, BMX, BOD1L1, BPTF, BRPF3, BTG2, BTK, C1QA, C1QC, C1S, C3AR1, C5AR1, C5AR2, CAB39L, CACNA2D2, CACNB3, CALCOCO1, CAMK1D, CAMKK2, CAMSAP2, CAP2, CAPRIN2, CARM1, CAST, CASTOR2, CBX7, CCDC142, CCDC17, CCDC170, CCDC71L, CCDC8, CCIN, CCL21, CCL24, CCN2, CCN3, CCN5, CCNI, CCNI2, CCR8, CD109, CD14, CD22, CD247, CD27, CD274, CD300A, CD300E, CD300LF, CD302, CD3G, CD53, CD55, CD69, CD83, CD86, CDC25B, CDC42BPA, CDC50B, CDH4, CDK5R1, CDKL5, CEP104, CEP170, CERS1, CFAP157, CFAP44, CFAP52, CFAP58, CFAP97, CFP, CHEK2, CHERP, CHL1, CHST8, CIP2A, CLCN2, CLDN1, CLDN10, CLIC4, CLIP1, CLMN, CMIP, CMKLR1, CMKLR2, CNNM3, CNTN4, COL12A1, COL17A1, COL8A1, CPA3, CPAMD8, CPEB2, CR2, CRACD, CRACR2A, CRIM1, CSF1, CSF1R, CSF2RB, CTNNAL1, CXCL9, CXCR5, CYTH3, DAAM1, DDX17, DDX42, DENND11, DENND5B, DGKH, DHRS9, DIAPH2, DIDO1, DIP2B, DIP2C, DIXDC1, DKK3, DLG4, DLG5, DLK2, DMKN, DMRT2, DMTN, DMXL2, DNAJC18, DOCK2, DOCK8, DPEP3, DRC3, DSC2, DSP, DST, DUOX2, DUXB, DYNLRB2, DZIP1, EAF2, ECM2, EFCAB5, EFEMP1, EFHD2, EIF4G3, EIF5A2, ELF1, ELF4, ELN, ELOVL2, EML4, EMX2, ENO2, EPB41L3, ERAP1, ETV3, ETV6, EYA4, F13A1, FAM117A, FAM131A, FAM149A, FAM171A1, FAM180A, FAM221A, FAM240A, FAM81A, FAM91A1, FANCI, FBN1, FBXO2, FBXO32, FCER1A, FCGR2B, FCGR3A, FCHSD1, FCHSD2, FERMT3, FGD6, FGF1, FGF2, FGR, FIBIN, FILIP1L, FJX1, FKTN, FLYWCH1, FMNL1, FN1, FNDC1, FNDC4, FOLR2, FOSB, FOSL2, FOXK1, FOXO4, FSD1L, FXYD3, FZD1, FZD8, GAB2, GABARAPL1, GALNT15, GAPDHS, GARIN5A, GARNL3, GAS2L2, GAS7, GEM, GFI1, GFOD1, GFPT2, GLA, GLIPR1, GNA15, GNAI1, GOLGA4, GPC3, GPM6A, GPR137B, GPR153, GPR176, GPR34, GPRC5A, GPX3, GRIA3, GSDMA, GSDMB, GSTA1, GTF3C4, GVQW3, HAS1, HAS2, HAUS5, HDAC4, HEG1, HES3, HIC1, HIC2, HIF3A, HIP1, HMGN4, HMOX1, HPSE, HRH1, HS2ST1, HS3ST2, HSF4, HTRA3, HVCN1, ICAM5, IDO1, IGDCC4, IGF2, IGFBP4, IGSF10, IGSF6, IKZF1, IKZF3, IL10, IL10RA, IL17RE, IL2RB, IL33, IL33R, IL6R, IMPA2, INO80D, INPPL1, IQGAP1, IQGAP2, IRAK2, IRAK3, IRF2BPL, IRF5, ISLR, ITGA4, ITGA8, ITGAD, ITGAM, ITGAX, ITGB3, ITGB4, ITGB8, ITK, JADE3, JPH2, KANK2, KAT2B, KAT6A, KBTBD11, KBTBD12, KCNA3, KCNB2, KCND3, KCNMA1, KCNN3, KCTD12, KCTD15, KCTD3, KCTD7, KDM3B, KDM5A, KDM6B, KIF21B, KIF7, KIRREL1, KLF13, KLHL14, KLHL29, KLHL3, KLHL33, KMT2A, KMT2C, KREMEN1, L3MBTL1, LACC1, LAG3, LAMA3, LAMP3, LASP1, LENG8, LEPR, LETM2, LHFPL2, LIMA1, LIMD1, LIPE, LIX1L, LKAAEAR1, LMBRD2, LOX, LOXL2, LPAR1, LPCAT2, LPIN3, LRP12, LRP6, LRRC3, LRRC45, LRRC8C, LRRK2, LSR, LTBP1, LYVE1, MAF, MAFB, MAFG, MAGI3, MAN1A1, MAP1A, MAP2K7, MAP3K15, MAP3K8, MAP4K3, MARCHF1, MBP, MCTP1, MED12L, MED13L, MEDAG, MEGF6, MEIS2, MEOX1, MFHAS1, MGRN1, MIMS2, MLLT6, MMP14, MMP24, MMRN1, MPEG1, MS4A2, MTCL2, MTURN, MUSTN1, MYADM, MYH10, MYH7B, MYO15A, MYO7A, MYOCD, MYOM3, MYOZ3, MYRF, NBEAL1, NCKAP1L, NDRG1, NEURL3, NEXMIF, NEXN, NFATC2IP, NFE2L1, NFIB, NFIX, NFRKB, NHLRC2, NHSL3, NID1, NINL, NKD1, NKX3-1, NLRP5, NOTCH2, NOX4, NPR3, NR4A2, NR4A3, NRDE2, NRIP3, NTN1, OGN, OSBP2, OSBPL11, OTULINL, P2RY12, P2RY13, P2RY14, PACRGL, PAIP2B, PALLD, PAMR1, PAPSS2, PARD3B, PARD6A, PARG, PBRM1, PBX1, PCDH20, PCDH9, PCMTD1, PCSK6, PDE4DIP, PDGFC, PEG10, PELI2, PER2, PEX5, PFKFB2, PGGHG, PHACTR1, PHF2, PHF20, PHF24, PHLDB2, PI15, PIK3AP1, PIK3C2B, PIK3CG, PIK3R5, PIM2, PIP5K1A, PIP5KL1, PKD2, PKHD1L1, PKP2, PLCG1, PLEKHA7, PLIN1, PLIN4, PLPPR3, PLTP, PLXDC2, PLXNA4, PLXNC1, PMP22, PNMA1, PNPLA7, POU6F1, PPFIA4, PPIG, PPM1L, PPP1R10, PPP1R36, PPP1R3E, PPP1R9B, PPP2R3A, PPP4R2, PRDM11, PRELID3A, PRKAG3, PRKCB, PRKD3, PRKG1, PROX1, PRRC2C, PRRG3, PRRG4, PRRT1B, PSIP1, PTAFR, PTK2B, PTPN14, PTPN3, PTPRC, PTPRD, PTPRJ, PTPRR, PWWP2A, QPCT, RAB11FIP4, RAB15, RAB3B, RAB42, RAB9B, RAC2, RAD54L2, RAI14, RAP1GAP2, RASGRP1, RASGRP4, RASSF2, RBM12B, RBPJ, RFX2, RFX5, RGS4, RIBC1, RIMS3, RNASE6, RND2, RNF150, RNF19B, RNF217, RNF224, ROCK2, RPRM, RPS6KA3, RRAD, RSPH9, RSPO3, RTN1, RUNX1, SAMD4A, SBF2, SBNO2, SCAI, SCARA3, SCARA5, SCGB1C1, SCIMP, SCUBE2, SELP, SEMA3D, SEMA4G, SEPTIN8, SERPINE2, SESN3, SETBP1, SEZ6L2, SFRP2, SFRP4, SGCD, SH2D1B, SH3BP5, SH3PXD2B, SHC4, SIGLEC15, SIRPB2, SLA2, SLC13A4, SLC24A1, SLC25A23, SLC25A25, SLC29A4, SLC2A13, SLC32A1, SLC37A2, SLC39A6, SLC40A1, SLC43A1, SLC45A3, SLC4A10, SLC4A5, SLC8A3, SLCO2B1, SLF2, SMAD3, SMARCA1, SMARCA5, SMCHD1, SMG1, SMPD3, SNCG, SNX27, SOD3, SOX15, SPIRE1, SPON1, SPTBN1, SQSTM1, SRRM2, SSH3, SSPN, ST6GAL1, STARD9, STAT3, STAT6, STEAP4, STK17A, STK17B, STK26, STON2, STX11, STX19, SULF1, SUSD1, SVEP1, SVIL, SYK, SYNDIG1L, SYNE3, SYNE4, SYNPO2, SYT5, TACC2, TACSTD2, TBC1D9, TBX15, TCFL5, TCP11L1, TEAD1, TENT5C, TFEC, TFIP11, TFRC, TGFBI, TH, THBD, THBS1, THBS2, THEMIS2, THRB, TICRR, TIMP2, TIMP3, TLCD2, TLCD5, TLN2, TLR2, TLR5, TMEM107, TMEM116, TMEM144, TMEM151B, TMEM170B, TMEM178A, TMEM191C, TMEM255A, TMEM43, TMOD2, TMTC1, TNFSF15, TNKS2, TNS1, TNS3, TNS4, TNXB, TOGARAM1, TOM1L1, TPSB2, TRABD2B, TRAF1, TRAF3, TRH, TRIB1, TRIM2, TRIM33, TRIM36, TRIM4, TRIO, TSHZ1, TSPAN2, TSPYL1, TTC7A, TTC9, TUB, TULP4, TWIST2, UBAP1L, UGCG, USP25, USP30, USP54, UTS2, VASH2, VAT1, VAV1, VGLL3, VGLL4, VIT, VOPP1, VPS13C, VSIG10L, VWA5A, VWCE, WAS, WDFY3, WFIKKN2, WSB1, WWC1, YPEL1, ZAR1L, ZBED1, ZBTB12, ZBTB20, ZBTB22, ZBTB25, ZBTB37, ZBTB4, ZC3H12A, ZDHHC23, ZEB2, ZFYVE28, ZHX2, ZMAT1, ZMIZ1, ZMYM3, ZNF106, ZNF219, ZNF316, ZNF512B, ZNF521, ZNF550, ZNF568, ZNF683, ZNF70, ZNF704, ZNF774, ZNF783, ZNRF3, ZPBP2, ZSWIM9
Column: 42003_2023_4523_MOESM3_ESM.xlsx-D3-Unnamed_21
Caption: Across all 250 adipose tissue samples, a total of **1**  Supplementary Data 1-45

Genes (281): A2ML1, AACS, ABCB8, ABHD1, ABHD11, ABHD6, ACACA, ACAD9, ACADVL, ACER1, ACO1, ACOT7, ACSF3, ACSL1, ACSM3, ACSS1, ACSS2, ADAMTS16, AEN, AGT, ALDH8A1, ALDOA, ALG3, ALKAL2, ANGPTL8, ANKEF1, APMAP, APOO, ARMC7, ARV1, ASCC2, ASF1A, ASF1B, ASPG, ATP13A1, ATP13A2, ATP5MC1, ATP5MF, BANP, BCAS1, BCO1, BDH1, BMP1, BMP8B, BNIPL, BOLA3, BRI3BP, C1QTNF6, CALM1, CALML6, CAMK2N2, CC2D2B, CD320, CDC6, CDCA2, CDCA3, CDHR5, CDK2AP1, CEBPZOS, CHORDC1, CIB4, CIBAR2, CLSTN3, COL18A1, COL1A1, COL3A1, COL5A1, COPG1, COQ6, COQ9, CRABP1, CRABP2, CREB3L1, CRELD2, CRLS1, CRYAB, CS, CSDC2, CYP17A1, CYP2D6, DAPK2, DBI, DDX5, DECR1, DEPDC7, DGAT1, DGAT2, DGKA, DHCR7, DHODH, DNA2, DNAJB11, DPH7, DRD4, DYNLL1, DYSF, EBP, ECI1, ECSIT, EEF1E1, EFNA2, ELOVL3, ELOVL6, ENDOG, ENTPD6, ERI2, FABP5, FADS1, FASN, FBXO22, FBXO24, FBXW10B, FLG, FXN, G6PC3, G6PD, GALNT5, GART, GATB, GDE1, GDF9, GEMIN4, GLO1, GOT2, GPAT3, GPX8, GRID2IP, GSS, GUCA2A, HACD2, HDHD5, HOXA4, HOXD3, HRH3, HSD11B2, HSD17B12, HSPA8, HSPB6, HSPH1, IDE, IDH1, IDH2, IDH3G, IGF1, IQCF1, KCNK7, KCP, KLHL31, KNG1, KRT24, KRT32, LARGE2, LCP2, LDLR, LNP1, LPCAT3, LSS, LY6D, LYPD6B, MAT1A, METTL8, MGARP, MLEC, MLXIPL, MMACHC, MPI, MPV17L2, MSMO1, MTERF1, MTERF2, MTFP1, MUC20, MVD, MVK, MYLK3, NAA20, NCAPD2, NDUFAF4, NDUFS1, NDUFS8, NDUFV2, NLGN1, NLRC4, NME4, NNAT, NOL6, NOP10, NPAS2, NREP, NRG2, NUTF2, PADI1, PC, PCBD1, PCK2, PCYT2, PDE6G, PDHB, PEG3, PFKFB1, PFKFB4, PGS1, PLCD4, PLK1, PM20D1, POLR3H, POMGNT2, PPARD, PPIA, PSAT1, PSCA, PTCD2, PUS3, RECQL4, REXO5, RHBDL2, RHOU, RPUSD1, RTN4IP1, RYR1, S100A8, S100A9, SACK1D, SARDH, SERPINH1, SGK2, SIGMAR1, SKA2, SLC16A1, SLC17A9, SLC1A3, SLC22A23, SLC22A3, SLC25A1, SLC25A34, SLC26A8, SLC35B1, SLC38A12, SLC7A10, SPATC1, SRD5A3, SRSF6, SYBU, TATDN3, TBX15, TDP2, TECR, TENM4, THEM4, THEM6, THRSP, TLE6, TM7SF2, TMEM120A, TMEM143, TMEM145, TMEM37, TMEM52, TMEM82, TMEM88, TMT1B, TRAPPC1, TRIB3, TRNP1, TTC24, TTC31, TTLL6, TUBB, TXNL4B, UCP2, VEGFA, VPS25, WFIKKN1, XPO1, XRCC3, YWHAE, ZC2HC1B, ZCWPW1, ZDHHC14, ZGRF1, ZNF165
Column: 42003_2023_4523_MOESM3_ESM.xlsx-D3-Unnamed_24
Caption: Across all 250 adipose tissue samples, a total of **1**  Supplementary Data 1-45

Genes (194): AANAT, ADAMDEC1, ADGRE5, AKAP12, AKAP7, ALYREF, ANGPT4, ANKRD29, ANP32E, ANPEP, APOD, ARL10, BBS2, BCAR3, BEND5, BTF3, C2, CA5A, CAB39L, CAMK2G, CARD14, CBX7, CCDC97, CCL26, CCL5, CCN5, CD226, CD59, CD8A, CDH4, CETN2, CFAP58, CFI, CHP2, CIRBP, CNTROB, COL17A1, CRIM1, CTDSPL, CTSK, CTSV, CTSW, CXCL10, DUSP26, DYNLRB2, DYNLT4, EBPL, EEF1B2, EFHC1, EIF2S3, EIF4B, FAM110C, FAM180B, FAM221A, FAM81A, FBXO32, FCGR3A, FGL1, FJX1, FNDC4, FNDC5, FOSB, FOXO4, FSD2, GAB2, GABARAPL1, GLIPR1, GNAI1, GNLY, GPM6A, GPNMB, GPX3, GRID2, GRK4, GRSF1, GSN, GSTA1, HOXD10, HSPA12A, IL17RE, IMPA2, KBTBD12, KCNN3, KCTD2, KLF11, KLF6, LDB1, LEP, LIMA1, LRRC2, LSP1, LZTR1, MAP3K15, MAPT, MEAK7, MIMS2, MORN4, MUSTN1, MXRA8, NDRG1, NDRG2, NEK7, NEXN, NFE2L1, NIBAN1, NOX4, NR1D2, NRIP3, NXPH4, OTULINL, PCMTD1, PCSK4, PGPEP1, PHF1, PHF10, PHF23, PHLDB2, PLA2G4A, PLIN4, PLPPR3, PLXNA4, PNPLA7, PPFIA4, PPP1R36, PPP1R3G, PPP2R3A, PRTFDC1, PTGES, PTPN3, PXT1, RAB3B, RAB9B, RADIL, RALGPS2, RET, RIMS3, RNASE6, RNF146, RNF224, RRAGD, RSPO3, RUNX3, S100A1, S100A13, SCUBE2, SDSL, SEC14L4, SELP, SERPINE1, SLBP, SLC13A4, SLC26A11, SLC43A1, SORD, SPATS1, SPON1, STAT6, STC1, STK17A, STX12, STXBP3, SUMO3, SYNE3, SYPL1, TCEAL1, TCEAL4, TEF, TFRC, THRA, TJP2, TLR6, TMBIM1, TMEM107, TMEM178A, TMEM86A, TNIP1, TNNT3, TNS1, TNS4, TOM1L1, TRAF1, TRIM45, TTC8, TTC9, USP40, VAMP2, VAT1, VEGFC, WBP2, YPEL1, ZBTB4, ZNF277, ZNF395, ZP2
Column: 42003_2023_4523_MOESM3_ESM.xlsx-D3-Unnamed_27
Caption: Across all 250 adipose tissue samples, a total of **1**  Supplementary Data 1-45

Genes (511): ABCA10, ABCD2, ABHD15, ABHD16B, ACADL, ACADSB, ACVR1C, ACVR2A, ADAMTS18, ADGRB1, ADGRL4, ADHFE1, ADIPOQ, ADRB1, ADRB2, ADTRP, AGMO, AGTR1, AHSP, AK4, AKAP6, AKAP7, ALAS2, ALDH6A1, AMIGO2, ANGPTL4, ANK1, ANK2, ANKEF1, ANKH, ANKRD6, AP3M2, APC, APLN, AQP3, ARHGAP20, ARHGAP24, ARHGAP29, ARL15, ARRDC3, ASB10, ASB5, ATF7IP2, ATM, ATP11B, ATP11C, ATP1B2, ATP9A, B3GALNT1, BAIAP2L1, BCAR3, BCL6B, BICD1, BMP5, BTBD3, BTG2, BTNL9, CABCOCO1, CAT, CCDC126, CCDC62, CCDC92, CCL14, CCM2L, CD274, CD28, CD300LG, CD47, CD93, CDC14B, CDH15, CDH19, CDH5, CDKL2, CEBPA, CEBPB, CHL1, CHRNA1, CHST1, CHST2, COL15A1, COLGALT2, CPEB2, CPED1, CPNE8, CRACR2A, CSRNP3, CX3CR1, CYREN, DAAM1, DACH1, DENND2C, DENND5B, DGKH, DHX40, DIPK1A, DIPK2B, DLK1, DLX5, DMXL2, DNAH1, DNAJC12, DNAJC6, DOC2B, DOCK4, DOCK5, DOP1A, DPF3, DPYD, DRC11L, DSN1, DTL, EBF2, ECHDC3, EDNRA, EDNRB, EFNB2, EGFLAM, EGR2, EGR3, EHD3, EHHADH, ELMOD1, EML1, EPAS1, EPDR1, EPHA4, EPHB6, EPS8L3, ERBB2, ERG, ESR1, ETNPPL, ETS1, ETV6, EXOC1L, F11R, F3, F8, F8A1, FAABTP, FAM117A, FAM135A, FAM161B, FAM221A, FAM222A, FAM222B, FAS, FAT1, FBXO32, FDFT1, FGF12, FGFR2, FGFRL1, FHL5, FILIP1, FLG, FLRT3, FLT1, FLYWCH1, FMO1, FOSB, FOXD3, FRZB, FSD2, FZD8, GABBR2, GABRB3, GANC, GARRE1, GATAD1, GATM, GBP6, GDF10, GDF5, GDI2, GIPC2, GIPR, GJA5, GJC1, GJD3, GLCCI1, GLP1R, GLYCTK, GNAI1, GNG4, GPD2, GPR176, GPR21, GRAMD1C, GRIA3, GRID2, GSAP, GSC, GUCY1A1, GUCY1B1, GYG1, HADHB, HAS3, HBB, HCAR1, HCAR2, HEATR9, HES4, HIBADH, HLCS, HNF4A, HOMER1, HOXB8, HYKK, IDH1, IFIT1, IL15, IL17RD, IL33, IMPA2, IMPDH1, ITGA2, ITGA8, ITK, IVNS1ABP, JPH2, JRKL, JUN, KANK1, KCNIP2, KCNJ2, KCNMA1, KDR, KIF26B, KISS1R, KL, KLHL13, KLHL31, KLHL38, KLHL4, KLHL42, KPNA5, KY, LCMT2, LDLRAD3, LGALS12, LGR4, LHX6, LIMCH1, LMO3, LPAR6, LRATD1, LRIG1, LRP6, LRRC39, LRRC3B, LRRC70, LRRC8B, LRRTM2, LURAP1, LZTS1, MAGEE2, MAML2, MANEAL, MAP2, MAP3K15, MARCKS, MAS1, MATN2, MBOAT2, MCCC2, MECOM, MEF2C, MEOX1, MEOX2, MERTK, METTL24, MFSD1, MICU3, MID2, MPP1, MS4A10, MS4A13, MTCL1, MTMR11, MTMR12, MTPN, MYCT1, MYH11, MYLIP, MYO10, MYO1B, NAP1L3, NAV3, NBEAL1, NEBL, NEDD4L, NETO1, NEURL1B, NEURL3, NIBAN1, NKAPL, NNAT, NOTCH3, NOX4, NPR3, NR1D1, NR2E1, NR3C2, NR4A2, NRARP, NREP, NRIP1, NRIP2, NRP1, NRXN1, NT5DC1, NTN4, NTSR2, NUAK1, ORC6, OSBP2, OTOGL, OXCT1, P2RX6, PABPC4L, PABPC5, PARD3B, PCDH1, PCDH7, PCDH9, PCYOX1, PDE1C, PDE4D, PDE5A, PDZD2, PDZRN4, PFN2, PHLDB2, PKP2, PLAG1, PLAU, PLCH1, PLCL1, PLEKHA5, PLEKHB1, PLIN1, PLIN4, PLK2, PLPP6, PLS3, PPEF2, PPIP5K1, PPM1H, PPM1K, PPP1R3B, PPP1R9A, PPP2R5A, PRKAR2A, PRKAR2B, PROKR1, PRR5L, PRRT4, PRXL2A, PTCH2, PTER, PTP4A3, PTPRM, PVR, PWWP3B, QPCT, RAB9B, RAP2A, RAPGEF2, RAPGEF4, RASD1, RASD2, RASGRF2, RASGRP3, RCAN2, REEP1, RFLNB, RGS16, RGS5, RGS7BP, RHOBTB1, RHOH, RNF168, RNF180, RNF38, RPA1, RSAD2, RUNX1T1, S1PR3, SALL4, SAMD15, SATB1, SBF2, SBK1, SCN7A, SCPEP1, SDCBP2, SDR42E1, SECISBP2L, SEMA5B, SEMA6A, SERPINA5, SESN2, SESN3, SETBP1, SETMAR, SGK1, SH2D4B, SH3BGRL2, SHISA3, SHMT1, SIAH1, SLC12A6, SLC16A2, SLC25A23, SLC25A35, SLC2A12, SLC38A4, SLC39A10, SLC40A1, SLC4A5, SLC60A1, SLC6A2, SLC7A3, SLF1, SLITRK6, SNAI1, SOD3, SORCS2, SOWAHB, SOX10, SPAAR, SPATS1, SPECC1, SPX, SSUH2, ST3GAL2, ST8SIA4, STAC, STARD13, STOM, STX11, SVOPL, SYBU, SYNPO2, SYT17, SYTL2, TANC1, TBX18, TBX5, TBXA2R, TCF7, TCP11L2, TDRKH, TECTB, TEX2, THEM5, THNSL1, THSD7A, TIGD4, TIPE1, TLCD5, TMEM140, TMEM150C, TMEM151B, TMEM220, TMEM236, TMEM266, TMOD3, TMTC1, TNFRSF11A, TNFRSF21, TNFSF4, TOB1, TP53INP1, TPP1, TRAK1, TRAM1L1, TRIL, TRIM36, TRPM2, TRPS1, TRUB1, TSPAN13, TSPAN18, TSTD3P, TTC24, USF3, VAV3, VHL, VLDLR, VWA8, VWF, WDR31, WIPF3, WNT16, XK, XKR4, ZBED1, ZBED3, ZBTB20, ZDHHC2, ZEB2, ZFAND4, ZMAT1, ZNF423, ZNF461, ZNF618, ZNF770, ZNF827
Column: 42003_2023_4523_MOESM3_ESM.xlsx-D3-Unnamed_30
Caption: Across all 250 adipose tissue samples, a total of **1**  Supplementary Data 1-45

Paper: PMC9908986 (part 1 of 13)
